Paper: PMC3323549
Gene lists read by software from the paper's tables and supplementary files (Rummagene). Names were converted to human gene symbols, whatever the organism studied; row order is not kept.

Column: pone.0034566.s003.doc-0-Table_S1_Specific_primers_used_for_RT-PCR_of_mRNAs
Caption: the intron. Information of these genes and primer sequence is given in supplemental data **Table S1**  Specific primers used for RT-PCR of mRNAs.(DOC)  Click here for additional data file
Genes (5): ACTB, DDX4, DEFB129, PRM2, TGM4

Column: pone.0034566.s005.doc-0-Table_S3_Median_levels_of_gene_mRNAs_in_cell-free_seminal_RNA_and_SMVsa_ng_mL; pone.0034566.s006.doc-0-Table_S4_Relatived_mRNA_concentrations_in_SMVs_filtered_through_different_sizes_pores
Caption: cfs-mRNA in seminal plasma and the part of SMVs-sequestered mRNA was observed (Figure 2B, **Table S3**)  Median levels of gene mRNAs in cell-free seminal RNA and SMVs.(DOC)  Click here for additional data file
Genes (6): ACTB, DDX4, DEFB129, PRM2, SERPINA5, TGM4
